Gene lists read by software from the paper's tables and supplementary files (Rummagene). Names were converted to human gene symbols, whatever the organism studied; row order is not kept.

Genes (11): PTPRU MYC MTMR1 TYK2 POLR2F COMMD7 BATF DPF3 MYCN PAX5 TERT
Column: 41408_2019_Article_255.nxml--Putative_gene_target
Caption: additional IGH rearrangements identified in 18 cases (25.7% of cohort) with partner chromosomes at 8q2**4**  IGH, IGK, and IGL partner genesBATFTYK2RAB39PTPRUMYCCOMMD7POLR2FMYCNTERTUnknownMTMR1DPF3PAX5

Paper: PMC6914798
